Gene lists read by software from the paper's tables and supplementary files (Rummagene). Names were converted to human gene symbols, whatever the organism studied; row order is not kept.

Genes (7): SLC5A2, SLC6A1, SLC6A18, SLC6A19, SLC6A20, SLC6A3, SLC6A4
Column: 42003_2026_10535_MOESM2_ESM.pdf-0-Unnamed_0; 42003_2026_10535_MOESM2_ESM.pdf-1-Unnamed_0

Paper: PMC13669362
